Paper: PMC13747852
Source: Rummagene, which extracts columns of genes from supplementary tables. Genes are given as human symbols even where the study used another organism, and not in the table's order.

Column: v1.xml-TABLE_7-Name
Genes (9): SLC15A2 SLC16A7 SLC4A1 SLC22A8 SLC2A2 SLC25A1 SLC44A1 SLC12A9 SLC7A8

Column: Supplementaryfile1.pdf-0-Treatment
Genes (30): CHMP5 ACOT4 ACAD9 RAC1 PFAS NHLRC3 PPIB COQ10A GMPS IGFBP7 PLBD1 CCT8 HDHD5 SOD3 SLC4A1 DLX4 GAMT CTSC POLR2B SLC22A8 SLC7A8 NPC2 ERAP1 CAVIN2 ACOT8 PGAM1 RAB3GAP2 TBC1D4 PRXL2B PRDX6

Column: Supplementaryfile1.pdf-1-TARS2_A0A4W2H2D5
Genes (16): HDHD5 GMPS RAB3GAP2 SLC22A8 CCT8 SLC7A8 TBC1D4 ACAD9 PFAS IGFBP7 THYN1 CAVIN2 POLR2B ACOT4 ACOT8 ERAP1

Column: Supplementaryfile1.pdf-3-SOD3
Genes (11): PRXL2B PGAM1 RAC1 NPC2 DLX4 CTSC PRDX6 CHMP5 PPIB GAMT COQ10A
